Gene lists read by software from the paper's tables and supplementary files (Rummagene). Names were converted to human gene symbols, whatever the organism studied; row order is not kept.

Genes (10): HLA-DRB5, KIF25, ADAMTS18, CHRM5, HLA-DQB1, LTBP2, LIPG, PTGER3, COL3A1, PTGIS
Column: 41598_2021_99760_MOESM2_ESM.xlsx-S2_DEG_ALL_ADxHC-Suplementary_table_S2_Differentially_expressed_genes_between_AD_and_HC_in_ALL_samples; 41598_2021_Article_99760.nxml--Gene_name
Caption: low-quality reads, an average of ~ 107,166,000 reads per sample was obtained (Supplementary Table **S1**)  Supplementary Information 2

Genes (9): PTGER3, PTGIS, LTBP2, ADAMTS18, LIPG, CHRM5, KIF25, COL3A1, HLA-DQB1
Column: 41598_2021_99760_MOESM2_ESM.xlsx-S2_DEG_ALL_ADxHC-Unnamed_2
Caption: low-quality reads, an average of ~ 107,166,000 reads per sample was obtained (Supplementary Table **S1**)  Supplementary Information 2

Genes (332): EDA2R, TMSB4Y, MAG, TSPAN15, NUDT13, SEPTIN4, BTBD16, RRAD, DMRT2, GINS4, FA2H, LPAR1, TP53TG5, LACC1, PTPRH, PDE8A, DMBT1, GALNT15, KIF12, CNDP1, COL4A6, S100B, OPALIN, FAM107B, ZNF860, SHROOM4, LSMEM2, PCDH8, HHIP, WIPF1, ASPA, TMC7, TWIST1, ONECUT2, MYOT, CYP4F12, HK2, IP6K3, DAW1, TRPV5, ERBB3, CTNNA3, CFAP57, SRPK3, PLEKHG3, PLD1, GPR83, TF, ERLN, CREB3L4, TYMS, SLC5A11, TRPM6, C11orf87, FLNC, ZNF536, ARRDC2, PLIN3, KIF13B, FGF10, LDLRAP1, CHST6, SLC25A48, SHC4, FREM3, DUOX1, ADGRE2, NEUROD6, RNASE1, FNDC10, TYRP1, CNN2, SFRP1, NGB, TMCC3, PTGER3, CNP, ICOSLG, GREM1, PRIMA1, RASL12, BLID, PIP4K2A, CLDND1, PDE6B, PI16, TJP2, GPIHBP1, SLC27A6, LRRC53, HLA-DQA1, CLDN11, SCRT2, LOC102723996, HSPA2, ANGPTL2, REEP3, C21orf91, LRP2, MAL, TMEM273, BOK, PNMA5, ITGA2, MYO1E, PXK, ADA, TMEM165, LGR5, POU2AF1, SLC44A1, SLAIN1, CFTR, ABCA8, DOCK10, CECR2, SELENOP, CERCAM, LOC124900286, SELL, RNF125, AGMO, LTC4S, COL9A2, SLC13A5, JPT2, MINDY1, MGAT5B, SLC35D2, GIPR, ITGAX, RGS1, COL4A5, CPB1, OR7A5, SMIM5, TACR3, CAPN3, CTSV, SCD, PLEKHG4, APLNR, CD101, SLC25A13, SCUBE1, SPP1, RASSF2, TMC6, MBP, LITAF, ERMN, WIF1, GALNT6, NDE1, CCNO, SYNE3, LPAR4, MYRF, MOBP, RHBDL2, PLD4, NPR3, MOG, TGFB3, PRR18, COL9A3, OR6A2, LYPD8, HPN, UNC5CL, PIRT, PAQR6, SLCO1A2, KEL, LRFN2, CA14, SLC17A6, CLMN, TRIM59, VSTM2L, PRR36, TUNAR, FGF1, MCHR2, CUX2, KCNH8, PLLP, SFRP2, CSF2RA, NINJ2, BCAS1, CD44, USH1C, PCSK6, TMEM139, GLIPR2, CFAP47, OLR1, TP53INP2, PLPP2, TMTC2, TNFRSF12A, PAIP2B, NEK3, MFNG, VIP, RTN4RL2, CRYAB, TGFA, TMEM278, CNGB1, S1PR5, EDIL3, ACP7, H1-1, SERPINE1, FRMD4B, CCNE2, PLAAT3, CPAMD8, TMEM98, ENOSF1, TNC, SMYD1, ENPP2, RAB7B, GJB1, COL8A2, SGK2, CSKMT, TMEM156, ATP10B, TMEM125, ANLN, SLC26A8, VGF, BEST1, RBP7, CRH, GLTP, NIPAL4, C10orf90, CR1, SPOCD1, TMEM144, SH3TC2, ADCYAP1, LYNX1-SLURP2, SHISA2, GPR26, KCNJ2, RHOU, PPP1R14A, VRK2, TMIGD3, TRPV6, TMTC4, HSD17B3, ADAMTS14, ATF3, AQP1, B3GNT5, DAAM2, PDE1C, CD86, SAMD11, AJUBA, FOLH1, RHOG, KIF6, ST18, PIEZO2, ENPP6, ADAMTS4, CD22, UGT8, KIF19, TPPP3, CDH19, DBNDD2, SLC26A9, CBLN4, CHADL, SLC31A2, SPARC, TMEM140, MAN2A1, TMEM63A, CNTN2, NPY2R, PADI2, ELOVL1, TSPAN8, DNAH17, ADM, RASGRP3, SEMA3B, KLHL6, HMSD, NKX6-2, NFE2L3, CDKN1C, TMEM235, GJC2, ANGPT1, CARNS1, NUAK2, DTHD1, AKAP19, ADAMTS18, GLDN, ARHGEF37, EVI2A, GPR37, LDB3, CMTM5, CYB5R2, TTYH2, PRR5L, KLK6, SLC45A3, PLP1, PLEKHH1, SRPX, LRRC63, AIF1L, DLK2, SLC1A5, MBOAT1, HOXD1, PLXNB3, DOCK5
Column: 41598_2021_99760_MOESM2_ESM.xlsx-S7_DEG_HC_SUPxSWM-Suplementary_table_S7_Differentially_expressed_genes_between_SUP_and_SWM_in_HC_samples
Caption: low-quality reads, an average of ~ 107,166,000 reads per sample was obtained (Supplementary Table **S1**)  Supplementary Information 2

Genes (332): PTPRH, FRMD4B, DLK2, TMEM139, SEPTIN4, WIPF1, VIP, SLC44A1, ENPP2, MAL, SLC35D2, MAN2A1, LACC1, TRPM6, SHISA2, PAIP2B, RTN4RL2, ENOSF1, KLK6, AGMO, GALNT6, IP6K3, ASPA, DOCK5, PRR18, FGF10, GJB1, HMSD, OR7A5, SLC17A6, ADAMTS4, HLA-DQA1, LDLRAP1, MOBP, DMBT1, FOLH1, TYMS, NEUROD6, ZNF860, GALNT15, TMEM144, TMEM165, PRR36, SPOCD1, SCRT2, CPAMD8, NKX6-2, ABCA8, TUNAR, KIF13B, SLC25A48, DBNDD2, TMEM156, SHC4, FNDC10, CMTM5, MYRF, CNTN2, SEMA3B, GPR26, SLC5A11, CDH19, OPALIN, LRRC63, KIF6, TMTC2, POU2AF1, TP53INP2, RASL12, NUDT13, ITGA2, PXK, LRRC53, DUOX1, PDE6B, PLXNB3, LITAF, MBOAT1, PLAAT3, RAB7B, BEST1, MYO1E, LPAR4, LPAR1, HSD17B3, ONECUT2, SLAIN1, CCNE2, TMEM273, TYRP1, SLCO1A2, RHOG, ELOVL1, PLD1, MYOT, CREB3L4, S1PR5, AQP1, LYNX1-SLURP2, TTYH2, CCNO, VSTM2L, TSPAN8, SHROOM4, CLDN11, MOG, TP53TG5, PIEZO2, RASSF2, TWIST1, KIF12, PLEKHH1, REEP3, PCDH8, S100B, SLC25A13, UNC5CL, LRFN2, LGR5, COL4A5, EVI2A, LDB3, SLC1A5, CR1, CDKN1C, USH1C, RHOU, RBP7, CD44, NINJ2, CFAP57, SLC45A3, TMEM140, NPY2R, TMIGD3, PLLP, ERLN, MAG, WIF1, ERMN, GREM1, CECR2, DAAM2, CLDND1, LTC4S, MCHR2, GIPR, SMYD1, DOCK10, NPR3, TMCC3, CYP4F12, ANGPT1, ST18, ADAMTS18, NFE2L3, SMIM5, TPPP3, PNMA5, TGFB3, GJC2, ADA, VGF, PI16, SRPK3, RGS1, SPARC, PTGER3, PLIN3, SLC27A6, ATF3, ICOSLG, DTHD1, PLP1, TRPV5, SAMD11, EDA2R, PIRT, CTSV, GLTP, KCNJ2, GPR83, SFRP2, C10orf90, DMRT2, KCNH8, RHBDL2, AIF1L, JPT2, CD86, SELL, TMC6, VRK2, PCSK6, ADCYAP1, CERCAM, PPP1R14A, HHIP, C11orf87, PRR5L, CSF2RA, CFAP47, RNF125, CSKMT, RASGRP3, OLR1, TNFRSF12A, TMEM235, NGB, GLDN, CNN2, EDIL3, TSPAN15, TACR3, COL9A3, FREM3, NIPAL4, SERPINE1, MFNG, PRIMA1, ARRDC2, OR6A2, DNAH17, KIF19, TNC, TRPV6, ERBB3, SLC13A5, TMEM63A, ATP10B, SFRP1, C21orf91, SH3TC2, PADI2, NUAK2, HSPA2, CHADL, FAM107B, CFTR, FCGR2C, RNASE1, PDE8A, CUX2, ARHGEF37, GPIHBP1, MINDY1, CA14, GLIPR2, HPN, MGAT5B, TF, FA2H, APLNR, TMEM125, FLNC, RRAD, COL8A2, TGFA, PLEKHG3, SLC26A9, SPP1, TRIM59, SLC26A8, TMEM278, TMC7, CYB5R2, TJP2, PAQR6, ZNF536, NEK3, CAPN3, BLID, ADAMTS14, ANGPTL2, NDE1, H1-1, PLD4, TMTC4, FGF1, HOXD1, CTNNA3, CRH, ENPP6, CNP, ACP7, KEL, CPB1, TMSB4Y, SRPX, COL4A6, CARNS1, LSMEM2, ADM, SLC31A2, AJUBA, SYNE3, AKAP19, SCD, CNDP1, PLPP2, B3GNT5, CRYAB, GINS4, SGK2, CBLN4, SCUBE1, CD22, ADGRE2, GPR37, DAW1, KLHL6, CHST6, BOK, UGT8, CD101, MBP, HK2, BTBD16, PDE11A, PLEKHG4, CNGB1, CLMN, BCAS1, PDE1C, COL9A2, ANLN, SELENOP, LYPD8, ITGAX, PIP4K2A, LRP2, TMEM98
Column: 41598_2021_99760_MOESM2_ESM.xlsx-S7_DEG_HC_SUPxSWM-Unnamed_2
Caption: low-quality reads, an average of ~ 107,166,000 reads per sample was obtained (Supplementary Table **S1**)  Supplementary Information 2

Genes (17): GLP2R, USH1C, DUOX1, APLNR, CYP4F3, TNC, SFRP2, DRAXIN, RASL12, ADAMTS18, CPAMD8, AQP1, PIRT, CD44, SAMD11, CDKN1C, CYP4F12
Column: 41598_2021_99760_MOESM2_ESM.xlsx-S9_DEG_AD_SUPxALL-Suplementary_table_S9_Differentially_expressed_genes_between_SUP_and_ALL_in_AD_samples; 41598_2021_99760_MOESM2_ESM.xlsx-S9_DEG_AD_SUPxALL-Unnamed_2
Caption: low-quality reads, an average of ~ 107,166,000 reads per sample was obtained (Supplementary Table **S1**)  Supplementary Information 2

Genes (21): CARTPT, LTK, NEUROD1, CUX2, FREM3, GLI1, ADRA1D, MGP, RGR, CTXN3, TPBG, NPR3, COL8A1, COL5A2, SYT2, MYH11, EPN3, CNGB1, PCDH8, ONECUT2, CERKL
Column: 41598_2021_99760_MOESM2_ESM.xlsx-S10_DEG_AD_INFxALL-Suplementary_table_S10_Differentially_expressed_genes_between_INF_and_ALL_in_AD_samples; 41598_2021_99760_MOESM2_ESM.xlsx-S10_DEG_AD_INFxALL-Unnamed_2
Caption: low-quality reads, an average of ~ 107,166,000 reads per sample was obtained (Supplementary Table **S1**)  Supplementary Information 2

Genes (601): CAPN9, FLRT3, NXPH2, CA7, NSG1, ZNF804A, N4BP3, KCNJ12, GJD2, CLEC2L, CACNB2, CLVS2, TYMS, RIMS3, SNCG, KCNA3, HAPLN4, CHRNB2, ABHD8, ICAM5, KCNV1, CDH12, TTC6, PDP1, C1QTNF4, KIF17, NMNAT2, FBXO40, TMEM271, RET, SYT4, COL26A1, LNX1, KRT5, TMEM278, STMN2, TYRP1, ANKRD33B, SV2C, GFRA2, SLITRK4, CALHM1, IKZF3, PARM1, IQSEC3, CRHR2, CFTR, MAGEE2, CHRNB3, TMEM151B, CHRM1, POLQ, SIAH3, ADAMTS16, XKR7, SNCB, HS6ST3, MGAT5B, CABLES1, WNT10B, SHISAL1, GRIN2A, ENC1, CAMKK1, SERPINF1, QRFPR, GPR153, B4GALT6, MEPE, TWIST1, EGR4, CDH22, RTKN2, COL5A2, HUNK, SDR16C5, CUX2, IGLON5, DLX1, FOSB, C1orf115, ANKRD34C, PANX2, CRYM, GAD2, LOC124900286, ARSI, INSM2, CPNE9, PNMA5, FSTL4, NEUROD1, RBM24, RORB, P2RX5, CDH9, RELL2, DIO2, GPR150, LOXHD1, DLGAP3, KCNG3, PHYHIP, CPLX2, RGS4, VSTM2L, C2orf80, SLC6A7, KCNH5, EPHA4, MOBP, INPP5J, CNGB1, GPR22, TAGLN3, SP9, CDH7, LRP2, CHGB, TRIM54, PRSS16, UNC13A, ATP1A3, SRRM4, EEF1A2, RBP7, H1-1, NIPAL4, KCNIP4, PLEKHD1, RHEBL1, JPH4, DIRAS1, NCR3LG1, CKMT1A, SCRT1, ATP2B2, PIANP, EIF4E1B, CRH, CHN1, DLGAP2, SCRT2, MAL2, ITPR1, SYT2, GLRA3, NLRP2, GNG3, EPHA6, ADAMTS18, STAC2, MYOZ3, LRRC73, SOWAHB, CAMSAP3, EGR3, FGF10, NRN1, GREM2, SACK1D, AQP9, SCN4B, VSNL1, GPR26, KIAA1549L, ERMN, TUBA8, PRMT8, LYPD6B, CAMK1G, ELOVL4, KLK6, COL22A1, SYT12, CALY, MCHR2, LINGO2, ABCG8, PHOSPHO1, DTHD1, LIN28B, ACTL6B, IGSF3, SLC12A5, ZNF697, USH1C, SOHLH1, RAD51AP2, CLGN, INA, KCNAB2, LCN15, VGF, BTBD16, TAFA1, SLC17A7, ANKEF1, MAMDC2, CBLN4, GPAT3, GLI1, FBLL1, CNNM1, KCNQ4, MPP7, PAQR9, LRRC2, CCNO, IGSF22, EPN3, FHL2, FREM3, ATP2B3, RNF148, NEUROD6, JPH3, NEFL, NEFM, SLC26A8, TMEM139, TUBB3, KCNQ2, PLXNA4, LRFN2, CARTPT, ELAVL2, CA14, LOC128125818, GABRG2, UBXN10, PRLHR, TNC, ANKRD2, PDE1B, RIMS4, ADCYAP1, BLACAT1, PTPRN, KCNA1, EPHX4, SAMD3, RNF43, C4orf50, DLGAP1, ASB2, SH2D5, KCNH3, L1CAM, PLCB1, SYP, PITPNM3, PRKCG, TXK, KCNS2, CCR10, MARCHF4, SNAP25, PRSS35, VWA7, KCNB1, CAMK4, STYK1, FLRT2, DRGX, SERTM1, HS3ST2, VIP, DMBT1, RGS14, COL23A1, HPCA, GCNT4, SLC22A13, CPXM2, ADRA1D, HSD17B3, KCNK4, ENTPD3, MAP3K9, CNN1, NCEH1, ANO3, KCNF1, CORO2A, DNAAF19, UNC5A, CHAC1, SPTBN2, ZBBX, NWD2, TSPAN13, SLC6A17, CDS1, ADAM23, PRKAR1B, CDH18, RAB15, KCNC1, HTR1B, KCTD16, C1QL3, DNM1, FADS6, PNPLA5, SLC22A9, NUDT11, PRR36, DCLK3, SRRM3, VWA3B, RIMKLA, LIN7A, CKMT1B, BDNF, KCNS1, NEUROD2, B4GALNT1, PTGER3, PRSS3, FGF9, PCDH8, WIF1, NPFFR2, GPR61, TTC39A, RBFOX3, HTR2C, SULT4A1, GIPR, UNC5D, GPR68, MAPK13, FGF13, GABRB2, SH3GL2, STEAP2, DCAF12L2, CPB1, LRTM2, NHSL3, CLSTN3, CXCL14, ELMOD1, PTH2R, CACNG2, DMRT2, NEURL1, CHRM3, MPP4, SYN1, SLC13A5, HCN1, HCN4, F12, ST8SIA5, CRLF1, SCN8A, RTN2, RASD1, SLC12A1, SLC45A3, CNTN5, SVOP, RFX8, ANKRD62, RTN4RL1, GLB1L3, PTPN3, C4orf54, BSN, SUSD4, RAB3A, GABRA4, LCTL, LRFN5, C3orf80, KCNN1, CCDC177, HAPLN1, CYP26B1, KCNC2, IL1RAPL2, KCNQ5, LYPD8, DDN, NYAP2, ADD2, GPR149, SPRN, MAS1, CFAP74, TBC1D30, MARCHF11, PSD, PCP4L1, ANK1, DACH2, PTPN5, CABP1, NRAP, TLCD3B, OR6A2, MTUS2, FBXL16, H4C1, CYP4F12, SYT7, BMP3, TENM2, HTR2A, LTK, OCA2, KCNK3, HTR3B, AMER3, MYADML2, TNNT2, ST6GALNAC5, FAM163A, RPH3A, CFAP92, NCS1, CHRNA2, VSTM2A, EXTL1, SLC7A10, CADM3, CHGA, NEK10, MCHR1, TESPA1, ANKRD18B, LAMB1, RFPL2, GLP2R, PPP3R2, SMIM43, FOLH1, LRRC53, TNFRSF25, SSTR3, GRIN1, CDHR2, AKAP5, SYT5, MATK, GALNT9, TCHH, RAB3C, VWC2, KCNT1, EFCAB12, SYT3, GABRA1, KIF12, GABRD, LPAR3, NPR3, STAT4, SYT13, PCSK1, DRP2, DNAJC5G, PVALB, ZMAT4, GALNTL6, SPTSSB, SOSTDC1, TDRD5, CHD5, GDAP1L1, BSPRY, CBLN2, TNNT1, SULT1A2, SLC26A4, HOXD1, RTN4RL2, NETO1, NIPAL2, RAB17, SPEF1, CAMK2A, RAD21L1, ABCD2, TUNAR, PCSK2, CACNB3, ABTB3, STAR, PTPRQ, PNMA3, CHRM4, CPAMD8, TDO2, GRHL1, CCK, DUOX1, SMIM32, GAP43, TRIM17, OR2AG2, TRHDE, ITPKA, GABBR2, GJB6, ONECUT2, FAM153A, SYNPO, PPL, ST8SIA3, NDST3, PAX7, HOOK1, KLK7, FBXO41, VSTM5, OLFM3, SLC22A10, RNF133, CCDC92B, KCNH4, ULBP2, MAP7D2, JPT2, SYN2, CPLX1, CCKBR, KLF5, SLC17A6, SYNPR, TGFBR3L, CCDC184, CACNA1G, CDCA5, SLC30A3, CPNE4, EPHB6, SHANK2, CTXN3, SCN1A, NEFH, ELAVL4, AGAP2, TSPAN8, LGR5, SNPH, RIN1, THY1, OLFM1, SMPX, IP6K3, PACSIN1, TRPC5, DMTN, MUC19, AGMO, FBLN7, OPRD1, POSTN, CREG2, KCNC3, CERKL, KCNJ4, GRM2, CLCA4, GDF7, FGF5, DNAH17, PATE2, LRRC10B, OR7D2, MBOAT1, LRATD1, TAFA2, FAM78B, NRG1, CAP2, VWDE, DPYS, C11orf87, KCNK9, PLK2, ROS1, NNMT, LAMP5, EMX1, AQP1, FAM187A, SYTL5, TP53TG5, F13A1, CRACDL, ABCC12, SLC27A6, SIX4, TTC9, GLIS1, HSPB3, CDK5R2
Column: 41598_2021_99760_MOESM2_ESM.xlsx-S11_DEG_AD_ALLxSWM-Suplementary_table_S11_Differentially_expressed_genes_between_ALL_and_SWM_in_AD_samples
Caption: low-quality reads, an average of ~ 107,166,000 reads per sample was obtained (Supplementary Table **S1**)  Supplementary Information 2

Genes (600): LIN28B, FAM187A, GALNT9, FHL2, CA7, AQP1, HTR1B, SCN8A, SYNPR, JPH4, KCNC3, HS3ST2, RAD51AP2, CPNE9, CDS1, ELAVL4, DMRT2, VGF, GPR22, LRFN5, FOLH1, CYP26B1, TXK, DLX1, GABRD, ADAMTS16, RTKN2, COL22A1, CCNO, CHRNB3, KLK7, CYP4F12, MAPK13, KCNV1, GLP2R, LRRC73, RAB17, DMTN, FLRT3, LAMB1, INPP5J, SCN1A, UBXN10, NEFH, CHGA, CBLN2, SYN1, TTC9, UNC5A, GJB6, KIF12, NYAP2, EFCAB12, H1-1, KCNG3, PTPRN, SLC22A10, MEPE, ADAMTS18, IQSEC3, ANK1, ARSI, GRM2, KLK6, GIPR, PRR36, FGF9, SAMD3, GLRA3, CRYM, NHSL3, GJD2, DDN, PPL, GCNT4, DMBT1, TTC6, HCN1, SDR16C5, PARM1, SUSD4, DIO2, CPB1, EPHA6, KCNAB2, SLC26A8, FBXL16, TCHH, CA14, NDST3, LCTL, RAB15, ONECUT2, NNMT, PHYHIP, SULT1A2, GFRA2, CNGB1, PVALB, SNAP25, ANKEF1, CARTPT, ABCD2, SNCG, DCLK3, PCP4L1, SYN2, ENC1, PCSK1, ACTL6B, TWIST1, HS6ST3, HAPLN4, INSM2, CALHM1, GPAT3, NPFFR2, PDP1, CFAP92, JPH3, SMIM32, PIANP, GPR153, HTR3B, STAC2, ABCC12, GPR68, TENM2, KCNS2, EPHA4, KCNB1, KCNA3, GRHL1, KCNF1, NETO1, SYT7, CACNB3, CNNM1, SLC26A4, PRSS3, CHRM4, TAFA2, CCR10, TMEM139, CADM3, SLC13A5, NRAP, CCDC184, ABCG8, NLRP2, SPRN, PTH2R, HSPB3, PNPLA5, DRGX, HOOK1, ZNF804A, DNAAF19, OR2AG2, FGF13, IP6K3, BSN, NCR3LG1, RHEBL1, LCN15, NIPAL2, NCS1, CUX2, KIF17, ST8SIA5, TYRP1, NXPH2, XKR7, RIMKLA, ZBBX, KCNA1, KCNN1, PLCB1, GLIS1, ADAM23, KRT5, CABP1, CDCA5, FADS6, RNF43, NUDT11, RFPL2, CACNB2, KCNQ5, SYTL5, PRKAR1B, ATP2B2, JPT2, SYNPO, CCDC177, GABRG2, KCTD16, SYT12, CAMK4, LRRC53, KLF5, DUOX1, RFX8, SP9, SYT13, SRRM4, SLITRK4, SLC6A7, PAQR9, GLB1L3, TLCD3B, NEFM, CRACDL, BTBD16, SLC17A6, RGS14, LAMP5, HUNK, PNMA3, MPP4, CAP2, ABHD8, DRP2, VWA7, CLEC2L, MCHR1, FBLL1, VSTM5, TNNT1, SLC22A9, MARCHF4, ZNF697, VWC2, L1CAM, CALY, PLEKHD1, C1QL3, SIAH3, CAMKK1, LGR5, KCNH5, IKZF3, MGAT5B, PITPNM3, HTR2C, DTHD1, STYK1, CDHR2, CNTN5, CABLES1, SYT5, PPP3R2, ITPKA, MATK, SLC27A6, QRFPR, HPCA, SHANK2, SPTBN2, DLGAP2, GDF7, EGR3, C4orf50, MAS1, SIX4, SCRT1, RELL2, TBC1D30, VIP, LNX1, MYADML2, MAL2, CRLF1, C3orf80, NEFL, SYT3, KCNH3, RET, STEAP2, BLACAT1, ATP2B3, TSPAN8, ADCYAP1, F13A1, SH2D5, OR6A2, PRLHR, TAGLN3, SLC30A3, BDNF, KCNJ4, SACK1D, KCNC1, MOBP, PAX7, MPP7, SOHLH1, DPYS, C4orf54, KCNS1, DIRAS1, NEUROD6, TUNAR, CLCA4, CHD5, DNM1, GPR26, DNAJC5G, TP53TG5, DNAH17, H4C1, ULBP2, PSD, GAD2, FBLN7, GALNTL6, EGR4, EPHB6, SH3GL2, PLXNA4, OLFM3, RPH3A, LTK, NEK10, HOXD1, CREG2, FAM78B, KCNC2, CCKBR, ICAM5, EEF1A2, GABRA1, PTPRQ, ELAVL2, PACSIN1, CHRNB2, CDK5R2, CXCL14, B4GALT6, NIPAL4, CPXM2, PTPN5, TYMS, CHRM1, STAT4, RNF133, CBLN4, PNMA5, SRRM3, ANKRD33B, SULT4A1, TUBA8, EIF4E1B, TDRD5, TUBB3, ELMOD1, HAPLN1, KIAA1549L, MAGEE2, CACNG2, PRMT8, CORO2A, CKMT1A, RGS4, ELOVL4, SOWAHB, CDH9, CLSTN3, VSNL1, PATE2, GNG3, AGMO, HCN4, KCNK4, GPR61, CCK, CLVS2, ASB2, KCNIP4, GPR149, SLC12A5, CHRM3, FAM163A, LRRC10B, FAM153A, ERMN, NEURL1, CFTR, POSTN, SSTR3, TRHDE, CERKL, EMX1, SPEF1, SMPX, ROS1, TTC39A, CDH22, WIF1, SCRT2, FREM3, FBXO40, TSPAN13, ST6GALNAC5, HTR2A, IGSF3, INA, KCNQ2, LRATD1, SNPH, CAPN9, CPNE4, PCDH8, TMEM278, ATP1A3, CAMSAP3, ADD2, MARCHF11, MYOZ3, MUC19, KCNK9, GRIN1, FOSB, NEUROD2, SYT2, SMIM43, BMP3, CACNA1G, MTUS2, TESPA1, N4BP3, BSPRY, C1QTNF4, UNC5D, IGSF22, FBXO41, ST8SIA3, MAP3K9, NMNAT2, THY1, KCNJ12, EPN3, GABBR2, NCEH1, ENTPD3, SYP, SERTM1, IL1RAPL2, GLI1, SERPINF1, OLFM1, CHGB, PHOSPHO1, NEUROD1, TNC, LPAR3, HSD17B3, VSTM2L, KCNH4, CKMT1B, CHN1, GREM2, VWDE, DCAF12L2, COL26A1, UNC13A, SPTSSB, PCSK2, CNN1, LIN7A, TRIM17, GDAP1L1, TRPC5, MAMDC2, TGFBR3L, NSG1, CDH12, CFAP74, SLC7A10, B4GALNT1, SLC6A17, TMEM271, CPLX2, C1orf115, SYT4, RTN2, LRTM2, TMEM151B, F12, DLGAP3, C2orf80, SV2C, CRH, RAB3C, CDH18, RIMS3, RIN1, SLC22A13, PANX2, BUB1B-PAK6, SHISAL1, P2RX5, CHAC1, PRKCG, AGAP2, STMN2, GAP43, RNF148, GRIN2A, VSTM2A, CAMK1G, ZMAT4, PDE1B, WNT10B, SLC45A3, LRRC2, KCNK3, RORB, COL5A2, MBOAT1, USH1C, CPAMD8, ADRA1D, ANO3, VWA3B, SOSTDC1, ANKRD62, RTN4RL2, FGF5, DACH2, ANKRD34C, AKAP5, TNFRSF25, LYPD8, SVOP, CPLX1, RBFOX3, PLK2, ITPR1, KCNT1, FGF10, STAR, ANKRD18B, PRSS16, NRG1, MAP7D2, RIMS4, RBP7, NWD2, GABRA4, LINGO2, TAFA1, TRIM54, RASD1, TDO2, KCNQ4, LRP2, LRFN2, NPR3, OPRD1, EPHX4, CDH7, FSTL4, COL23A1, AMER3, POLQ, ANKRD2, ABTB3, DLGAP1, OCA2, OR7D2, SLC17A7, FLRT2, PTGER3, GPR150, GABRB2, RBM24, AQP9, LYPD6B, CHRNA2, TNNT2, RTN4RL1, IGLON5, CTXN3, NRN1, EXTL1, SLC12A1, RAD21L1, C11orf87, CRHR2, RAB3A, PRSS35, LOXHD1, CAMK2A, CLGN, CCDC39, PTPN3, SCN4B, MCHR2, SNCB
Column: 41598_2021_99760_MOESM2_ESM.xlsx-S11_DEG_AD_ALLxSWM-Unnamed_2
Caption: low-quality reads, an average of ~ 107,166,000 reads per sample was obtained (Supplementary Table **S1**)  Supplementary Information 2

Genes (1393): FREM3, ANKRD30BL, CCN3, PGM2L1, DIRAS1, KCNQ2, OLFM1, RAB6B, CCDC39, SYNE3, UACA, EEF1A2, LRRC73, TPBG, BMP3, KCNH8, SOX10, SNPH, ATP2B3, CLDN11, REEP2, KIF6, CRB2, SLC12A5, RAD51AP2, CHGB, SLC27A6, ADRA1D, PPFIA4, ANKRD40, GRAMD1B, B4GALT6, SYN1, LGALS3BP, LRFN5, FOSB, FZD5, MAS1, C4B, ABCG4, TFR2, SLC6A7, PCDH8, RNF125, HRH3, SEMA6A, ELOVL4, DEPDC7, CCDC150, PNMA2, SHANK2, GLT1D1, INSM2, CDC42EP3, GPR37, HAPLN1, KLK7, PPP1R14C, ZNF385B, KCNJ4, DCAF4L1, H2AJ, TCP11L2, UBE2QL1, REEP1, ID3, CACNB3, CD24, C1QTNF4, ANKRD18B, SLC7A10, RBP7, PRKAR1B, POU6F2, TMEM74B, RGS17, POSTN, GPRASP2, SLC44A1, H1-1, DPYD, GPAT3, PAX7, OLFM3, PATE2, CNTNAP4, MARCHF4, SLC32A1, ABCC12, SYNPR, THBS2, TWIST1, KCNJ2, HECW1, SHISAL1, ERLN, SLC2A13, SMAD9, KCNH4, KCNV1, LAMP2, ABI3BP, SPOCD1, BASP1, PLXNA4, SOHLH1, TSPAN15, TUBA4A, MBP, KIAA1549L, RHOU, ELOVL1, LRRC2, S100B, GABRB2, LDLRAP1, EXTL1, CHST6, ANLN, FBLL1, NYAP2, CACNA1B, MGAT5B, KCNH1, PLS1, CERS2, INPP5J, PITPNM1, CPNE4, UNC13A, C1orf115, CAMK4, CDK5R2, LGI2, ADGRE5, ACSL1, ANKEF1, ANKRD34C, OPRM1, CTNNA3, LAYN, SALL1, GPRC5B, MYO1D, MAP3K11, GABRA5, COL26A1, CNNM1, TRPV5, EPN3, NFATC1, PLCB1, FAM78B, TUBB2A, PRKCG, HS6ST2, LSM11, NKX2-2, TBC1D12, CCNA1, DBNDD1, NDST3, HSD17B3, MLLT11, DSC1, TRPM6, TRHDE, TCF7, PARM1, PTPRN2, PXK, RBFOX3, GJD2, CAP2, C2orf80, NPY, RAB17, KCNA1, PAIP2B, TRIM56, ZBBX, IGLON5, CRLF1, KANK4, LRRC1, AHNAK2, CNP, CD22, DOCK5, EVI2A, TMCC3, FBLN7, COL23A1, RHEBL1, LAMP5, TMEM140, CCK, CNGB1, LIPC, REEP3, EIF4E1B, C1QTNF2, SLCO1A2, SYT5, TAFA4, NAP1L2, IGSF1, GRIN1, GPR83, SPMIP4, MAN2A1, CDKN1C, KCNQ4, FGF14, RAD21L1, ADGRE2, MBNL3, CALY, PRR18, DIO2, PTGER3, TJAP1, EFCAB12, FRAS1, DDR1, HCN4, KCNH5, BDNF, P2RX5, SAMD11, FGFR2, ICAM5, DMBT1, AMER3, BEAN1, POU2AF1, VIP, HSPA2, SYNJ2, CHRM3, SGPP2, SHROOM1, SLC30A3, GPR162, NELL2, UNC5CL, SLC22A9, CPLX2, VWC2, GABRB3, LCTL, LPAR4, PLOD3, SHROOM4, ZNF536, FAM153A, FNDC5, ABTB3, ROS1, CBR1, SLC13A5, USP54, SLC35D2, ARRDC4, AGPAT4, LPAR1, OSBPL6, FOLH1, RNASE1, PTCHD4, SH2D5, GABBR2, SGK2, MUC19, PGAM2, SSTR3, CNTNAP1, CHAC1, CARNS1, CERKL, GLI1, HCN1, RSPO2, NSG2, RDX, SNX10, GRB14, KCNK4, PTH2R, SULT4A1, KCNAB2, SPRN, NIPAL4, NHSL3, PHOSPHO1, LYPD8, OLIG1, MEIS1, RTN4RL1, POU3F1, SIRT2, TXNIP, IPCEF1, PRPH2, SPTB, FAM241B, CATSPERT, PLXNB3, GALNT6, CBLN4, CCDC92B, KCNA2, RGS6, PACSIN1, PRSS12, CAVIN1, LOC102723996, KHDC1, PLPP2, FAM187A, S1PR5, STAT4, GPR61, CPXM2, RFFL, MOSPD2, SLCO4C1, RET, DDN, CHRNB2, CA7, SEMA3B, L1CAM, KCNIP4, BSPRY, SLC22A10, PIF1, PI16, ADAM23, PRMT8, MATN2, SLC25A13, TMEM130, ABCD2, TMEM63A, STXBP5L, PKP4, LIN28B, TPX2, NUPR1, SLC6A9, SYT13, IGSF22, LMTK1, FRMPD4, ZNF697, SLC5A11, MMP24, HHATL, PDE4A, PRR16, FGF9, DCAF12L2, KEL, C18orf54, MYO9B, SELL, FGF10, ELF4, LHPP, CD38, SCN7A, TBC1D9, COL9A3, TDRD5, RORB, KCNB2, JAM3, POPDC1, QPCT, RHBDL2, TDRD1, LOXHD1, SCN2A, SYBU, CLVS2, UGT8, HSD17B1, FIBCD1, IL1RAPL2, NFE2L3, SOWAHB, RUSC1, PTGER4, SEPTIN10, PCSK2, NETO1, CHRM2, GPR22, SYT12, RFPL2, IGFBP5, PCSK1, CA14, POLQ, ASAH2, TNC, CAMKV, KCNC2, SORCS1, ADARB2, FLRT3, GABRG2, GDAP1L1, QRFPR, MARCHF11, UNC5D, HSPB3, TDO2, SHC4, RGS7BP, ALCAM, SMIM32, N4BP3, RAB3C, CCNE2, PMP22, CNN2, RAPGEFL1, OTUD7B, CCDC68, SDR16C5, KCNS2, SNAP25, NNMT, RNF148, GULP1, MID1IP1, SYCE1, ITGBL1, ST18, ROPN1L, SLC25A41, GJB6, IL34, FAM246C, EPHA6, ENPP6, TAFA2, CNTN4, CRYM, RNF43, SLAIN1, DLGAP3, GLIPR2, CKMT1B, SV2A, STX1B, VAMP3, TMEM144, SLC8A1, TMEM165, RGS1, IGSF3, CACNG2, TRIM54, RALYL, ZCCHC24, CYP4F3, SVOP, TESK2, PAQR6, HS6ST3, CENPF, ADAM11, SLC26A9, ELAVL2, LITAF, CAMK2A, MYADML2, TRABD2A, NEK10, ARL4C, LRIG3, MINDY1, GAP43, VRK2, SIAH3, CBLN1, FADS6, GALNT17, MOG, CLIC4, DAAM2, ESRRG, ACTL6B, PLPPR5, SSX2IP, RBFOX1, F12, SEPTIN5, MPP7, SHC3, TNFRSF25, CHRAC1, TTYH2, ENC1, SAMD3, SYT2, ADIPOR2, COL22A1, CFAP74, PKNOX2, CLSTN2, MAP7, MPPED1, PLEKHG4, FAT3, SYT7, NCALD, CRACDL, OPN3, CCNB3, PCP4L1, MAST1, SYNGR1, B4GALNT1, TRAF4, ITPKA, TTC39B, PCDH19, PRIMA1, RASGRP3, CNTN2, ITGA2, ZEB2, ITPR1, GLDN, NUDT11, CABLES1, PNPLA5, COL9A2, SNX22, KIF12, EFNA1, ZBED3, C3orf52, SYT3, LRRC53, BCAS1, GAL3ST1, FGF5, UNC80, DUOX1, WDR49, STAR, KCNQ5, ABCA2, ANXA6, UBE2T, GAD2, MYO1E, GPIHBP1, KCNH7, ISG20, CHST3, RGS16, EMX1, WIPF1, SYNPO, SERPINE1, NXPH2, PVALB, DBNDD2, LSMEM2, PAQR9, GABRA1, MCM5, HSPA4L, CACNA1G, LLGL1, SNCG, CRYAB, HHIP, PTPRT, FBXL16, FNTB, ZNF385D, GALNT15, KCNJ3, CECR2, PLEKHH1, ADAMTS9, COL5A2, EFNA3, ANGPT1, CLMN, OCA2, FBXO41, PIRT, AFMID, VCAN, PDE1B, BSN, CYP7B1, HAPLN4, SLC4A2, HEPACAM, CD8A, FFAR1, SEMA4D, MARCKSL1, MAGEE2, SYT1, MVB12B, DNAAF19, CTSV, GAD1, TTC9B, PACSIN3, CPAMD8, PPP3R2, STEAP2, SEPTIN3, CPNE7, TAFA1, RTN4RL2, FAR2, DPYS, PDE11A, CACNB2, HAPLN2, DLGAP2, FSTL4, PLEKHD1, LNX1, CSRNP3, CDH7, KIF17, ASPA, ZDHHC9, NGFR, OSBPL10, CRH, SYNGR3, RIMS3, RAB27B, NMNAT2, ST8SIA5, CCDC141, COL12A1, CAMK1G, TRPV6, MAP7D2, IL36R, ZHX2, DNAH17, GABRA3, TRPC5, KCNH3, OR6A2, ARRDC2, CFAP47, TSHZ2, CPLX1, ABCG8, PLP1, ADAMTS1, ADD2, VGF, TPH2, EGR4, TGFB3, ZFP36, TNNT1, PPP1R14A, ATP8A2, EGR3, VWDE, HOOK1, TMEM98, MPP4, CLDND1, CHSY3, EPHB6, PTPN5, GLTP, PSD, BICDL1, LDB2, JPT2, CPNE2, ARSI, FMO4, PLAAT3, PPM1E, CABP1, PPFIBP2, KCNJ6, ENTPD3, SGK1, FAM114A1, TUBA1A, KIF19, KCNN1, KIF3C, MYO15B, EQTN, TF, PCSK6, TRMT9B, TGFA, SMOC1, PIEZO2, APOD, SCN1A, CACNG3, GPR68, SFR1, TBC1D30, NRG1, ASAH2B, CERCAM, RSPO3, MEST, FMNL2, CORO6, SLC12A8, TMEM125, TANC1, SERTM1, CAPN13, GNG3, MBOAT1, GLRA3, TTC39A, TCHH, RXFP1, GINS4, FAXC, LGR5, ATP1A3, ADCY1, STX1A, NRGN, GAB1, SLC12A1, TENM2, PLK2, APLN, KLHDC8A, DRP2, PHYHIP, KCNK3, SUSD4, BLACAT1, PRSS16, GABRG3, KNG1, MAP4K4, PKD2L1, RIMBP2, CPB1, TP53TG5, TFEB, HTR5A, LOC124900286, FAM135B, KLHL4, TYRP1, DLGAP1, TSPAN13, XKR7, CADM3, AGAP2, SRRM4, ABRACL, CCDC3, FA2H, SLC26A4, UNC5A, ASB2, MKRN3, DNAJC5G, NEUROD6, PLIN1, C4orf50, HTR2C, ZNF804A, LMO4, ANGPTL2, TRANK1, GPD1, INA, STS, CDK14, ANK1, GABRA4, DRGX, CLSTN3, FAM81A, KLK6, CYB561, LRTM2, LLGL2, SRPX, NWD2, OGDHL, CUX2, FAM163B, MTUS1, GRM7, MYRF, RASL12, PCLO, MYOZ3, ADAMTS4, NEFL, RAB7B, NEK3, GSN, H2BC18, ARK2C, PLCXD2, NRIP3, PTPN20, TMEM273, PRR5L, CCKBR, EPHA4, LRP2, RASSF2, ZNF488, PPL, BEX5, CCNO, ZNF215, DPYSL5, TAGLN3, DLX1, WIF1, OPALIN, MAL2, EDIL3, C1QL3, LRFN2, PLPPR1, PNMA8B, STXBP1, GJB1, PREX1, GPR150, ABCA8, TCERG1L, CKMT1A, HUNK, CAMSAP3, NCEH1, TRIM59, PDE6B, SPEF1, DDO, FRMD4B, SELENOP, PRRG3, COL4A6, OPRD1, SLC60A1, TNNT2, ATCAY, RRBP1, PPP3CA, RIMS4, ABTB2, ERBB3, ADAMTS14, PIANP, SLC26A8, SFRP2, ABHD8, BMAL2, DCLK1, SCRT1, JPH3, PCP4, CYP4X1, KCNK9, ATF3, NTN1, CMTM5, PIK3R3, AKAP19, FBXO40, HPCA, CELF3, ICOSLG, JUP, CR1, SPTBN2, CDS1, GPR62, SEPTIN4, CREB5, TMEM79, CTXN3, SLITRK4, PLEKHG3, ELMOD1, CALHM1, CD9, GRIN2B, KCNT1, ARL4D, NRAP, HS3ST1, SHISA2, NDRG4, PSEN1, KRT5, KRT222, GREM1, MAP6D1, CRHR2, HOMER3, SNCB, HOXD1, SYP, CYP27A1, AIF1L, PDP1, KCNS1, SERPINI2, CYP26B1, SLC1A6, TUBA8, ST8SIA1, PTPRN, SNX31, C4orf54, KLF5, SLC31A2, BCL11A, CAPN3, LACC1, LCAT, ENTREP1, SLC6A17, LIMK1, TRNP1, CCDC177, RAB3A, KCNG1, ZMAT4, SLC9B1, LIN7A, RAI14, SYN3, DNM1, NRSN1, HS3ST2, CNDP1, PDE8A, JAKMIP1, CACNG8, SYPL1, KIF1C, VWA7, SNAP91, TYMS, TMEM151B, SH3GL2, LRRN3, FLT3, SMPX, IP6K3, C11orf87, ADCYAP1, KIF13B, EFHD1, PIP4K2A, LAMB1, ACSL6, PRAM1, CHRM1, ANO3, HTR2A, GPR26, SLITRK3, NCKAP5, FGF1, LDB3, WNT10B, KLHL14, HK2, PCDH7, THRB, ADGRL2, VSNL1, MICALL1, GDF7, GPLD1, ANKRD18A, OTOGL, STAC2, MAGEL2, GPR158, NPM2, MYOT, FRMPD2, BTBD16, NGB, HOGA1, CAV1, AMPH, RSPH14, GREB1L, CLCA4, MICAL2, H2BC21, CCR10, CYP2J2, LIPE, MTMR10, CAPN9, C21orf91, UBXN10, H4C1, DUOXA1, OR7D2, FGF12, VWA5B2, SFT2D2, PAQR4, MAP3K9, RBM24, HIP1, SH2D1B, SCUBE1, PLLP, USP50, PNMA3, GREM2, DOK6, GRIN2A, DMTN, RNF133, AMER2, VWC2L, GLIS1, SYNGR2, PLEKHB1, NDRG1, SCRT2, CARD14, TUBB3, SAMD5, CPM, NCS1, SPP1, NAP1L5, CHGA, PLPP4, DIPK2B, RIMKLA, PTPN3, GJC2, SPATA13, SHTN1, ENTREP2, ACTL6A, EDA2R, FOS, RARB, NEFH, MAG, RGS4, PANX2, MAL, CACNB4, CDH19, ANKRD33B, PTPRH, HIPK2, NPFFR2, GPR149, MOBP, HPN, SYT4, NCDN, NINJ2, PTMA, CBLN2, IQSEC3, TMEM235, CD44, CDH18, SRRM3, CDHR2, RAB37, TMEM278, TXK, OR2AG2, TRPM2, MCHR2, MCHR1, SLC25A22, MATK, TLL1, ELAVL4, ATP10B, GIPR, CHRNB3, TJP2, CDH22, DISP2, LOC400499, ANP32B, SERPINA3, RPH3A, LUZP1, CUEDC1, C10orf90, MEPE, B3GALT1, CNTN5, EFS, VSTM2A, TMIGD3, APLNR, SCN8A, CFTR, KCNA4, PITPNM3, SULT1A2, STEAP1B, FLRT2, ADAMTS7, RFX8, GCNT4, TLCD3B, MYO15A, WSCD2, PPP3R1, CHADL, GRM2, GLS2, CPNE9, KIAA0513, MAGEC3, RTKN2, MRAP2, RAB15, PTGES3L, FAM227B, KCNF1, SLC17A7, PIP5KL1, OCIAD2, RNF128, AMOTL2, HTR3B, MAPK13, RIT2, FHL2, ULBP2, SPARC, FOXN2, FAM124A, PPFIA3, FAXDC2, CADPS2, SV2C, UNC5B, BEND4, FAM222A, C1orf198, USH1C, EPDR1, SCN4B, SP9, MEF2C, GFRA2, KCNQ3, GLRB, BOK, MKX, EPHX4, CLGN, ERMN, SLC45A3, SIX4, STMN2, SOSTDC1, RTKN, XK, PLIN3, NPC1, TPPP3, ANKRD2, CDH1, MAGT1, MAP2, CDCA5, SH3TC2, PRKAR2B, AGBL4, TMC6, NCR3LG1, EGR1, TUNAR, DMRT2, STYK1, PACC1, CGREF1, TMEM139, PLD1, C3orf80, SLC4A10, SMYD2, RERG, BEST1, GUCY1A2, CHD5, UHRF1, GUCY1B1, CDK19, RASD1, COL4A5, PDK4, ENOSF1, TMEM35A, APLP1, MAMDC2, CHD7, SLC7A4, AQP1, SFRP1, ADA, ELN, SOX8, DOCK10, PTPRQ, EPHA5, SH3BP4, NDE1, LRATD1, CORO2A, KCTD16, ARHGEF37, RASGRP1, KCNJ12, GLB1L3, RHOG, PADI2, TSPAN8, NELL1, SYT16, NEFM, PHLDB1, TESPA1, PRSS3, CADPS, SPTSSB, NEUROD2, CACNA1H, CDC42EP1, ACP7, PRRG1, HTR1B, CYP4F12, TTC9, RFTN2, KCNB1, MTUS2, LINGO2, SYTL5, FGF13, SLC16A9, ARHGAP23, SPSB1, NSF, GALNT9, NSG1, SERINC5, NEURL1, PRICKLE1, CHRM4, ADM, ST8SIA3, ADAMTS18, NAPB, LPAR3, P2RX7, ADAMTS16, LRRC63, CSDC2, LIPA, GNB5, PDE1C, NKX6-2, CAMK1D, SMIM5, RELL2, CA2, C10orf105, NIPAL2, EHF, CDC42EP2, SLC17A6, ATP2B2, OLIG2, CXCL14, COL18A1, ONECUT2, KLHL29, NLRP2, LOC128125818, GPR176, TMEM271, PHF24, GAB2, VWA1, SHANK1, BNC2, SCD, VMAC, GABRD, CAMKK1, QKI, NRN1, KCNG3, RTN2, CACNA1I, LCN15, LAMA1, KCNC1, WHRN, UNC13C, TMC7, THY1, AKAP12, CREG2, SYN2, C4A, CNTN6, VSTM5, CHN1, PCBP4, SERPINF1, CHRM5, CYB5R2, FAM162B, ST6GALNAC5, TP53INP2, SPOCK3, TRIM7, CCDC184, DLL1, COL16A1, CRYBG3, BMPER, TMTC2, PROX1, OPCML, VSTM2L, CSF1, FLNC, FAM107B, AKAP5, DACH2, SRPK3, TACR3, GRIN3A, SHH, CNTN3, CLEC2L, TMEM266, CDK18, RRAD, DTHD1, KCNC3, SMIM43, CACNA2D2, ENPP2, HMSD, PWWP3B, MOB3B, SCAND3, CCSER1, JADE3, SV2B, ACOT4, KIAA1755
Column: 41598_2021_99760_MOESM2_ESM.xlsx-S13_DEG_AD_SUPxSWM-Suplementary_table_S13_Differentially_expressed_genes_between_SUP_and_SWM_in_AD_samples
Caption: low-quality reads, an average of ~ 107,166,000 reads per sample was obtained (Supplementary Table **S1**)  Supplementary Information 2

Paper: PMC8511061 (part 1 of 2)
